Gene lists read by software from the paper's tables and supplementary files (Rummagene). Names were converted to human gene symbols, whatever the organism studied; row order is not kept.

Genes (16): SOD2 HMOX1 CS FOXO1 SIRT1 ALAS1 TFAM FECH MT-ND4 NRF1 CAT SDHA AKT1 INSR MT-CO1 A4GALT
Column: 40104_2025_1292_MOESM1_ESM.docx-1-Genes

Paper: PMC12636190
